Paper: PMC8469232
Gene lists read by software from the paper's tables and supplementary files (Rummagene). Names were converted to human gene symbols, whatever the organism studied; row order is not kept.

Column: animals-11-02672.nxml--Unnamed_0
Caption: Table 2 and **Table 3**  Jejunal nutrient transporter and tight junction mRNA transcript abundance at 56 d post-weaningGenesClaudin 3ZO1ALPSIEAAC1B0AT1PEPT1SGLT1ASCT2
Genes (6): SI SLC1A1 SLC5A1 SLC6A19 SLC1A5 SLC15A1
